Gene lists read by software from the paper's tables and supplementary files (Rummagene). Names were converted to human gene symbols, whatever the organism studied; row order is not kept.

Genes (590): CDC25A ECH1 PCLAF DKC1 SLC2A3 SYCE1L PAM BRMS1 PKMYT1 CEBPB FLT3LG TIMM8A KLF4 CTPS1 RUNDC1 ALYREF PARP3 PLAT HSD17B7 ABCA7 PNO1 RRP9 NCBP1 DHRS1 DEPP1 FKBP5 UPP1 CDC20 UHRF1 BIRC3 NARF KYNU UBE2H IL1RAP TGFBR1 OOEP VEGFB RCC1 SRSF7 MT2A AK4 TUBA1A NFKBIA DPH2 TIMP1 NRG1 NLN UMPS NES PITPNC1 PES1 FHL1 ZNF197 CXCL1 INSIG2 SLC50A1 ZNF614 ITGA2 THSD4 SDHAF4 S100A4 ABLIM3 KDM7A CSTF3 GBP2 CST4 CDCP1 MT-ATP6 DCLK1 DNAJB9 ERO1A RNF187 NRBF2 RLF EDEM1 ADISSP RIGI ECE1 FABP5 PDIA4 ATXN1 IL1A ZNF358 CHAMP1 SPAG4 PSMB8 PHF21A PSMC3IP MVP GSN TMEM138 GPATCH4 PSMB9 PTPN22 NIP7 DNAJC9 TAPBP POU2F2 MYO18A ZC3H12A CYBRD1 TMEM44 MT-CYB MT-ATP8 SPATA20 NOC2L MNT IFRD2 ARL2BP RAB31 GFPT2 CCNDBP1 ITGA5 CDA MAT2A COXFA4L3 NOC3L FAM162A SLC2A1 GINS2 PLXND1 DSCC1 SLC27A1 BHLHE40 CLUH ARG2 RPP40 CSF3 SLC5A6 GNA15 ITGA1 COL13A1 NFIL3 STK32C RBM28 TOMM40 CD82 TFPI B2M FANK1 PFKL PITRM1 RRP15 HK2 TFRC GOLGA7B JUND LARP6 HES1 TNFSF15 SBF2 BNIP3 ANKZF1 MAP1LC3B PDP1 MRPL3 DDIT4 CTBS HSPA5 KDM4B SRXN1 MAST4 ANG LETM2 DOHH ZNF146 BRIX1 NOP56 RABIF INO80C POLR1E ZNF292 MT-CO1 SKAP2 BRF1 MXI1 GABARAPL1 SMAD3 UNG BHLHE41 MPP4 WFDC3 ERRFI1 MSMO1 SELENOW VAT1 MOB3A UTP20 RPS26 FBXO32 MT-ND3 AFF1 LYRM7 ANGPTL4 IPMK CARD19 HBP1 PRXL2A LYPD1 PGAM5 PTGES ORAI3 SMYD5 SAA2 ZMIZ1 ST3GAL5 SEC24D PPIL1 ITGAV F11R PRKAA2 SLC17A5 YRDC TNC STARD7 ZBTB38 LSM6 MT-ND4 RANBP1 TULP3 ADAM8 ARLN TRIB3 TRIML2 AMPD3 NMRK1 PTGS2 SPRY1 NOL11 FBXO16 COL6A1 GEMIN5 PTPRE ATAD2 SLC35E1 CDCA5 C3 LOXL2 CAT RAB11FIP5 LANCL2 DIS3L ALDOC ADAM17 SQOR CDCA7 TNNT1 MBP VLDLR PLAAT3 ZFP36 NPC2 RCBTB1 IRAK2 DENND2A HSP90B1 EMG1 STXBP2 LDHA RRAGA FN1 LGALS3 HLA-B NOP58 ANKRD37 PDCD4 HLA-E FGF1 MXD4 FAM114A1 ABCE1 SGTA DDX27 BTG1 SMG5 TMEM45A STC1 FKBP8 PDLIM4 POLE2 ATM FXN ENO2 TUBGCP2 SLC38A2 ZBTB25 HERPUD1 GLRX2 H2BC12 POP5 AKAP12 CDKN1C FADS2 EBI3 LAMA5 RNF24 RRP12 CLN6 PUS1 PMEPA1 SAT1 PGM1 METRNL POLR1A ING4 SLC7A2 IL1B CHD2 KCNQ5 MYBBP1A TMEM156 PPRC1 MANF CCNE2 CLSPN RGS9 ARHGAP26 MAP3K7CL CA12 CACNA2D4 GEMIN4 TCHP CDKN1A ETV1 TNIP1 ZBTB4 LRR1 DYNC2I1 TIPIN CEBPD PFKFB4 IL32 RBM19 ZNF395 POLR1G GCLM IL4R ODC1 HYPK SNRPD1 YPEL5 IRF2 TSC22D1 CCNG2 OSMR H2AX MBNL2 POFUT4 PLIN2 NBR1 CREB3L2 CXCL2 ARFGAP3 VKORC1 LITAF MXRA7 MCM3 ACAP1 RRAS RRM2 PNRC1 TCEA3 SURF2 XBP1 DNASE2 RHBDF2 NOL10 AEN UCHL5 CDT1 SKA3 MAPT DTL EDIL3 POLR3K GM2A INSIG1 HSP90AA1 NAV1 BAG2 NDUFAF4 CD58 RASSF4 CARS2 FAM111B ISG20 S100A2 WBP2 RPP25 MRTO4 IER5L MT1X HSPE1 DDIT3 TSC22D3 PLOD2 KCNN4 DKK1 CSF2 SAA1 RABAC1 SEL1L AHR NEIL3 SLC37A2 TMEM53 ARMC6 BTN3A2 LPIN1 CTSB PC ACSS2 CCDC80 MKNK2 SRSF2 BNIP3L RFC3 SERPINB1 ABCA1 ARHGEF26 EFHD2 CXCL3 IBTK LZTS2 GBE1 NOL6 MT-ND4L PNPLA8 RB1CC1 EIF3B WDR77 PTK6 CTU2 S100A3 MAGOH NOP16 DDX21 PROS1 TAF9B NAMPT AKR1B1 SPSB3 PSMG1 IER3 HPCAL1 PGK1 OPTN TMEM158 STARD4 CREBRF PCYOX1 LOX TMC6 SOD2 SREBF1 TNFAIP2 MAGED2 P4HA2 NCLN SLC25A36 PITHD1 LTB FRMD4B RNASE4 SNCG TUBG2 POLR1C PLPP1 TIMP3 CTSS IPO4 VGLL4 SLC25A10 GRWD1 GPR108 TMCC3 NUDCD1 DBN1 NQO1 WWTR1 NHSL3 PHF1 HMGCS1 COL7A1 BOP1 TRMT61A NFKB2 PSAP LTBP1 ANKRD1 TEAD4 WDR54 KRTAP2-3 DUSP6 P4HA1 MYADM RELB UBE2L6 DDX18 ARL6IP5 MARCKSL1 PABPC4 HSPD1 INSYN2B SMIM14 CXCL8 NME1 IRF2BPL CYP1B1 ZCCHC24 UCN2 MIA VEGFA MYH15 TAGLN FLNC TMEM132A BCKDK CCR1 PLEKHA2 CNFN JUNB RGCC PIGA RAB35 WIPI1 SERPINE1 SCD GMNN IFIT2 TXNRD1 IFIT3 SNX9 HDDC2 MEF2A ASS1 DOCK7 NOG EPOR ICAM1 CNOT8 PAEP ARL4C TPBG PSME1 MT-ND5 PMM2 MT-CO2 CENPN LDLR PAK1IP1 RABEPK WBP1 CDCA7L SLC16A3 GFPT1 THBS1 PHF10 TAP1 TGS1 ZP1 FRMD6 SOX4 IFIT1 TRPM2 UBALD2 GGCT CA9 E2F1 PAQR5 IGFBP6 PLEC HLA-C ADGRG1 SLC67A1 SEMA4B PGPEP1 PPIF HLA-A EGLN1 DYNLT3 FAM168A NECTIN2 LY96 BFSP1 YPEL3 MRPL4 POLD4 SERPINB6 NDRG1
Column: 13036_2026_719_MOESM7_ESM.xlsx-Liver_filtered-gene_name; 13036_2026_719_MOESM7_ESM.xlsx-Liver_filtered-hgnc_id

Genes (580): PPIL1 POLR3K EDEM1 AK4 TGS1 CD82 NCBP1 DSCC1 NUDCD1 YPEL3 LAMA5 RRP12 SREBF1 SLC5A6 IFRD2 MT2A FGF1 RGS9 ADISSP ING4 SCD WIPI1 SLC37A2 ZNF614 DDX21 PKMYT1 WDR77 HSP90AA1 NECTIN2 PABPC4 SLC25A36 RBM19 LZTS2 NCLN RUNDC1 PDLIM4 PGPEP1 NOP56 S100A4 HLA-C RNASE4 EPOR LITAF KRTAP2-3 ZCCHC24 LYRM7 FKBP8 ZBTB4 ATAD2 ERRFI1 PAQR5 TNNT1 SNRPD1 POU2F2 ORAI3 SRXN1 ST3GAL5 KDM7A ARG2 TEAD4 RRM2 RANBP1 IER5L PITHD1 TAP1 DOHH TRPM2 SLC35E1 ICAM1 SLC67A1 TMEM132A CDC25A GRWD1 MSMO1 ADAM8 CEBPB SLC25A10 CYBRD1 GFPT1 FAM168A DPH2 PLEKHA2 BTG1 THSD4 ZNF292 SAT1 PAK1IP1 ALDOC TXNRD1 ECH1 LYPD1 SNCG TCHP SPRY1 COXFA4L3 PROS1 DNAJC9 CEBPD CTU2 NPC2 CA9 RCBTB1 NEIL3 WDR54 DYNLT3 PLOD2 VEGFB CTSB DDIT4 BNIP3L MBP PLPP1 NRG1 CNFN PGAM5 SEC24D ANKZF1 TIMP1 CTBS RNF24 CXCL2 SKA3 VAT1 DDX18 RPP25 MOB3A EFHD2 NAMPT FN1 CDCP1 MANF TMEM158 PITRM1 ABCA1 S100A3 HSPE1 ZMIZ1 NDRG1 RABAC1 PAM IRF2 NFKB2 WBP1 VLDLR HMGCS1 DTL HES1 OOEP LARP6 LETM2 FHL1 COL13A1 SLC17A5 IPMK SYCE1L CACNA2D4 BRIX1 LTBP1 TAF9B DDIT3 MXI1 MAP3K7CL ANKRD37 CCDC80 TNIP1 GM2A FAM111B IFIT3 IRAK2 RRP15 PFKL DBN1 DENND2A ETV1 PTGES FANK1 PSMB9 INSYN2B LY96 CCNE2 SLC38A2 CAT LANCL2 CARS2 ZP1 TGFBR1 ODC1 TUBA1A CCNG2 RRAS FKBP5 MAST4 PTK6 NOP58 UPP1 P4HA2 TAGLN TMEM138 PRKAA2 TUBGCP2 GCLM IL32 ARL2BP ZBTB25 MKNK2 STC1 MXD4 ADAM17 STK32C WBP2 TMEM156 GMNN MNT HSP90B1 TIPIN RNF187 HBP1 HYPK TNFAIP2 RHBDF2 PPRC1 ERO1A MEF2A MYO18A HERPUD1 TRMT61A CYP1B1 SELENOW SURF2 MXRA7 CDCA5 EDIL3 NBR1 ARFGAP3 TMEM45A UBALD2 RAB31 RAB35 CCR1 COL6A1 BCKDK CLSPN INSIG1 ALYREF IL1RAP PNO1 IGFBP6 BNIP3 PSMB8 SMYD5 ARMC6 LRR1 RGCC SOD2 PUS1 WWTR1 MCM3 PPIF YPEL5 B2M BRF1 BOP1 PDCD4 PFKFB4 H2BC12 NMRK1 BIRC3 RBM28 SRSF7 SDHAF4 BHLHE41 SPSB3 CDKN1A RIGI RPS26 PSME1 POFUT4 ASS1 VGLL4 S100A2 CXCL1 DKC1 CNOT8 SLC27A1 FABP5 ITGA1 GPR108 INO80C BTN3A2 DOCK7 H2AX PLEC NOP16 MARCKSL1 PNRC1 VEGFA ARLN PARP3 ATXN1 RPP40 DYNC2I1 LPIN1 MRPL4 AHR MRTO4 CCNDBP1 TNFSF15 FBXO32 TMEM53 DHRS1 SLC16A3 PNPLA8 BRMS1 POLD4 NDUFAF4 HLA-B GEMIN4 E2F1 PLIN2 ABLIM3 HLA-E ANKRD1 MYBBP1A HK2 LOX POLE2 CXCL8 AFF1 MYADM CHAMP1 TSC22D1 FADS2 PTPN22 PDIA4 CDT1 HPCAL1 SERPINB6 NOG LSM6 CD58 KDM4B SMIM14 MYH15 UBE2L6 METRNL FXN NQO1 GBP2 PLXND1 PCYOX1 DKK1 INSIG2 GSN GNA15 RASSF4 VKORC1 ZNF358 NAV1 PGM1 ARL6IP5 TMCC3 NOC3L SMAD3 CDA SEMA4B EBI3 LDHA KCNN4 MAGED2 CDCA7L NOL11 BFSP1 ITGAV RAB11FIP5 ATM BHLHE40 CHD2 POLR1C FLT3LG SMG5 NFKBIA GEMIN5 ABCE1 IFIT2 SGTA PHF1 TUBG2 HDDC2 FRMD6 CA12 LTB PGK1 IBTK ECE1 SAA1 NES GFPT2 AKR1B1 KCNQ5 GABARAPL1 MBNL2 EMG1 ACSS2 NOL6 CXCL3 ARHGEF26 TSC22D3 UHRF1 TMEM44 DUSP6 UCHL5 EGLN1 PMM2 STXBP2 CSF3 GGCT NOC2L SRSF2 OPTN TMC6 PHF21A PRXL2A PIGA OSMR EIF3B THBS1 HSPD1 SLC7A2 DNASE2 DDX27 NME1 YRDC HLA-A PC ENO2 MPP4 CST4 UNG POLR1A RABIF STARD7 DIS3L NARF CREB3L2 AEN GOLGA7B ANGPTL4 ITGA5 SERPINB1 TFRC MIA NOL10 UTP20 UMPS TNC JUNB SOX4 JUND SNX9 FAM162A POLR1E NFIL3 WFDC3 NIP7 PAEP TPBG DEPP1 MAPT MAGOH TAPBP SKAP2 RRP9 IFIT1 DNAJB9 FRMD4B C3 TULP3 IPO4 CENPN PSMC3IP IL1B CSTF3 ISG20 UBE2H POLR1G CDCA7 RLF ACAP1 CLN6 RABEPK ABCA7 HSPA5 IRF2BPL LGALS3 ZFP36 CSF2 TFPI PITPNC1 UCN2 TRIML2 SLC50A1 CARD19 SAA2 RFC3 PLAT SEL1L RRAGA SPAG4 GINS2 PMEPA1 IL4R AMPD3 KLF4 CDKN1C MT1X PCLAF ANG RELB P4HA1 SQOR ZBTB38 XBP1 PTPRE GPATCH4 ARL4C GBE1 ITGA2 SERPINE1 IL1A PES1 TRIB3 POP5 AKAP12 SLC2A3 ZNF146 ZC3H12A ADGRG1 TCEA3 SPATA20 DCLK1 FBXO16 PDP1 F11R NRBF2 CDC20 TIMP3 PHF10 CTSS MAP1LC3B LOXL2 CREBRF RB1CC1 IER3 GLRX2 ZNF395 NHSL3 PTGS2 BAG2 MVP FAM114A1 HSD17B7 SBF2 CTPS1 PSMG1 PSAP TIMM8A TOMM40 ARHGAP26 PLAAT3 STARD4 SLC2A1 COL7A1 MRPL3 FLNC NLN KYNU CLUH MAT2A LDLR RCC1
Column: 13036_2026_719_MOESM7_ESM.xlsx-Liver_filtered-gene_id

Genes (708): ASNSD1 NR1D1 ATP2B4 ZBTB38 ARHGEF40 ALDOC SCD TIMM8B JUND ACSS2 TONSL UMPS TCEAL9 GMNN ADRB2 SLC35E1 HIBADH HBP1 TNNT1 SEC14L2 NOG GTF2H2 LTBP3 NOC2L OSBP ARFGAP3 HLA-C FN1 BLCAP TPM2 MOB3A HMGCS1 IFRD2 PPM1G CMTM3 ASDURF ABCA7 LARP6 GMPPA UBALD2 FAM111B NHSL3 AMPD3 PDK1 NBN STC1 P4HA2 SELENOW ARLN DENND2A BOP1 MYH4 MEIS3 SDHAF4 HOMER1 TMC6 BCKDK EGLN1 NOPCHAP1 TMEM156 CDC42BPA KDM4B TMEM158 ARG2 CEBPD CHD2 LITAF SASH1 CBFA2T2 ERO1A ADAM8 HSPA5 RRS1 RIMS2 ZMIZ1 NOP56 BTN3A2 POFUT4 KMT2C HDAC9 GINS2 MAGOH CTPS1 LRR1 GNPNAT1 PKMYT1 MICOS10 RRAGA ST3GAL5 LRMDA NAMPT UTP4 HES1 BACH1 PTGS2 SACK1D SKA3 RBBP8 GCSH HSPD1 PGM1 GLRX2 DHFR SLC50A1 VAT1 IL1B GUF1 ADISSP KEAP1 BEST3 FKBP8 METRNL UBE2L6 PTGES MT-CYB WFDC3 NARF PSMB9 RRM2 TNNI2 SQOR CXCL8 RNF24 TIMP3 CDCA7L DEPP1 IL1A C1QBP AHR HEG1 GNA15 MRTO4 POLR1E DRAM1 TRIM16 TRPM2 ID3 PLD3 NRG1 ZP1 WSB1 UPP1 RCAN1 CREBRF HPCAL1 GRWD1 LSM6 SPAG4 CTSD CLEC2B PPARG DKC1 SMOX GOLGB1 SF3B4 TUBG2 CSTF3 ANKZF1 SPC25 YEATS2 MPP4 TPBG MT-ND4L IL1RAP CYBRD1 MRPL15 MXRA7 ZCCHC24 YPEL3 BTG1 CLUH MAP1LC3B MCM5 CTBS NOL11 GFPT1 P4HA1 HYPK ZSWIM6 MIA PCGF1 HERPUD1 BRI3BP SMIM14 PDLIM4 EBNA1BP2 IPO4 UQCC5 TROAP ENO2 IGFBP6 SLC38A2 FAM107B GALNT5 BIRC3 INSYN2B SLC29A1 SRPX MYCBP FARSB S100A4 OSMR RPP40 MRPL4 A1BG CREB3L2 PLEKHA2 CARD19 ZNF395 ESF1 PDSS1 DIS3L OCEL1 TBC1D8 THBS1 PITPNC1 POLR3H EFNA1 IFITM3 PSME3 NMRK1 KIF18A KCNQ5 ITGA5 NFIL3 ZFP36 SNX9 TIPIN RRP1 PXDN POP5 FNBP1 SEMA4B E2F1 ECH1 MSMO1 KDM3A FAM20C CENPN RABIF PAM MAT2A UTP20 LZTS2 LYPD1 ERRFI1 TXNRD1 INO80C SERPINB6 DBN1 TNNC2 ZBTB4 SLC27A1 MAP4K4 BOLA3 TUBA1A PNO1 SERPINE1 RIGI CFH PLOD2 SEL1L TFPI CHORDC1 IRF2BPL ODC1 SOX4 NPC1 NCF2 CDC20 TSPAN19 SOD2 ZNF292 CNTNAP1 MEF2A TMEM138 RABAC1 IER5L ARHGAP35 NOP16 IL32 PLAT CTSS MT-ATP6 KBTBD3 ACTA1 SLC25A36 CDCP1 PSMB8 MKNK1 CXCL3 CDCA5 IFIT1 RGS9 PTK6 ARL4C ORAI3 RASSF4 DCAF5 PROS1 SLC17A5 AKAP13 RRP15 WDR54 MCM10 TFB1M TAGLN TUBGCP2 POLR3G TRMT61A PRDX5 SNCG RGCC ZC3H12A MAP3K7CL CSF2 FKBP5 NECTIN2 RAB35 GEMIN5 SLC7A5 GPR108 CYP1B1 SERPINB2 CDK2AP2 MT-CO1 CCR1 SNRPF DCLK1 MKNK2 MRPL3 PNRC1 MYO18A ACAP1 FHL1 INSIG2 ZNRD2 FBP1 BNIP3L EMG1 CLSPN SEC24D TRIML2 CDC25A PPFIA4 GABARAPL1 ANKRD37 ISG20 CSRNP1 NCLN TMEM132A PLOD1 SFXN4 SLC2A1 CHAMP1 MYH15 POP1 KRCC1 SPRY1 PC BHLHE41 IER3 PARP3 IFI16 LY96 PDIA4 IFIT2 DDIT3 FABP5 H2BC12 CA9 CDC26 ITGA2 GBE1 ICAM1 PSMC3IP PRKAA2 RRP9 KDM5B COL6A1 LHPP LRRC49 UNKL PUS1 PTPMT1 SREBF1 GCLM GSN CDKN1A DNAJC9 SYNRG PHF1 MRPS25 LPIN1 DYNLT3 IDS CNFN ARMC6 DHRS1 MXI1 PSAP RUVBL1 NIP7 RNF187 MT-ND4 FAM114A1 GLIS2 ABLIM3 HLA-E C3orf18 SNRPC CNOT8 ERO1B TAPBP KRTAP2-3 TTBK2 DDX18 TMEM135 MT1X FBXO32 IFIT3 HSPE1 SAA1 TNFSF15 DCAF10 RANBP1 VKORC1 PDP1 SNRPD1 NDUFAF8 ZNF358 CSF3 PAG1 RALGDS MT-CO2 MT-ND3 WBP1 NQO1 HEATR1 LYSMD3 IPMK INSIG1 KYNU CD82 NDUFAF4 ABCA1 PDIA5 TRIB3 EPAS1 MAGED2 TAF9B RAB11FIP5 CST4 PSME1 NOC3L ETFDH RORA HIVEP2 MYADM RBM19 HSP90B1 ITGAV VEGFA MRPL46 MAK16 LDHA NRGN SEC61G CACNA2D4 C4orf46 ATP5MC1 CEBPB UHRF1 TSC22D1 CST1 CCNE2 KLF5 PLAAT3 F11R VGLL4 LETM2 POLR3K CAMK1D EGR1 NME1 TELO2 TMEM101 BFSP1 RAB31 BYSL CTDSP2 THSD4 ANKRD12 MT-ND5 BRIX1 UTP15 SURF2 ITGA1 JUNB LDLR TIMM8A TGFBR1 FAM168A DKK1 RB1CC1 UTP6 HSP90AA1 RIOK3 UCN2 TIMP1 CDCA7 ASS1 LTB PTRH2 CCNG2 ATM DUSP1 GGCT CTSB RRAS M6PR ANGPTL4 CXCL1 AFDN KLF4 PFKFB4 TXNIP TOMM22 SHFL PTPN22 H2AX BHLHE40 BCL6 ADAM17 PTPRH CIP2A PAEP ROBO1 SYCE1L MRPL27 MXD4 SLC16A3 RBM28 NPC2 RNF13 NAV1 LAMA5 MBNL2 PTPRE PMEPA1 LGALS3BP NLN FRMD6 NCBP1 STARD7 FLNC VEGFB STARD4 ALYREF SERPINB1 PSMG1 WDR77 H1-2 RRP8 YPEL5 SLC2A3 PMM2 TFAM RNASE4 PAK1IP1 DNASE2 LURAP1L GBP2 MMP14 NBR1 SLC67A1 AK4 NOP2 LANCL2 SRXN1 CXCL2 S100A3 PIK3IP1 ECE1 NFKBIA CCND2 PGAM5 TM9SF4 NUDT15 AKR1B1 VLDLR RABEPK HK2 HMGN2 PDCD4 MAPT ETV1 SORD SELENOM CLN6 TOX2 RNF5 ATF3 ADM DNAJB9 DSCC1 FADS2 APP CCNDBP1 ARL6IP5 DPH7 AIMP2 UBE2H GAR1 TIMM10 LYRM7 SAA2 ADGRG1 DDIT4 HDAC5 COL13A1 EXOSC2 PCLAF IL6 CENPM TMEM45A TMCC3 IFITM1 CARS2 PGK1 ZMYND19 POLR1C ARHGEF26 BAG2 NR2F6 CNOT7 STX1A WIPI1 POLA1 RRP12 MRPS7 C3 NOP58 PUS7L NUMB WDR12 BRMS1 IGFBP7 KCNN4 HMGB3 OPTN PFKL FAM162A PLIN2 TNIP1 DUSP6 TCEA3 TSC22D3 CENPE MT-CO3 MYBBP1A B2M LOX IBTK LGALS3 EDIL3 TMEM62 POLD4 PUM3 DYNC2I1 SPRYD4 XBP1 POLR2F HLA-B CD320 GEM POLR1A PTPRJ POLR1G TOMM40 SPATA20 MNS1 CHMP4B BNIP3 SAT1 SPOUT1 HAS2 EPOR SLC37A2 NDRG1 SLC25A10 FGF1 MT-ATP8 B4GAT1 COXFA4L3 RLF CDKN1C SYNC UPRT HLA-A CAT COQ2 COL6A2 NOL6 MYLK UNG CCDC28B MARCKSL1
Column: 13036_2026_719_MOESM7_ESM.xlsx-Lung_filtered-gene_name; 13036_2026_719_MOESM7_ESM.xlsx-Lung_filtered-hgnc_id

Genes (698): ABCA7 INO80C COXFA4L3 SERPINB1 LTB CHORDC1 CDCA7 PHF1 UPRT GNPNAT1 NUMB AFDN CSF2 MAT2A MYADM NQO1 MIA HIBADH SAA2 A1BG S100A4 POLR1E VAT1 RNF5 SEMA4B SPAG4 ACAP1 FAM168A SYNRG BRI3BP MEF2A BRMS1 RB1CC1 EMG1 AIMP2 RRM2 TBC1D8 ARMC6 PDK1 NOPCHAP1 NARF SLC37A2 CDC25A TRMT61A SPRYD4 ARG2 ERO1A KDM3A GLIS2 TOX2 HLA-C VEGFA GMPPA LOX JUNB CAT OCEL1 PDIA4 LGALS3 HMGN2 BRIX1 SAA1 PGAM5 PAK1IP1 MRPL27 TAF9B ASS1 SCD DEPP1 MAPT POLR1C SQOR CNTNAP1 NCF2 IBTK EPAS1 ZNF358 MYLK HOMER1 CXCL2 HSPA5 CDC42BPA LYPD1 CXCL8 PTK6 MOB3A CARD19 ZNF395 CDCA5 FKBP8 COL13A1 ARFGAP3 PDIA5 SLC27A1 TMEM158 LTBP3 LRRC49 PSMB8 NAV1 UTP4 NME1 TIMP3 LETM2 LANCL2 HDAC5 BHLHE40 MAP3K7CL MRPL46 INSIG1 SRXN1 ANKRD37 SOD2 RIMS2 SERPINB6 STX1A FBXO32 YEATS2 HEATR1 LPIN1 CCDC28B KRTAP2-3 POFUT4 H1-2 TMEM132A CTPS1 CENPM EPOR TNNC2 FARSB CHD2 ETFDH SAT1 PFKFB4 CDC26 BCL6 SLC25A36 SNX9 PMEPA1 MYO18A GBE1 BEST3 MYH4 CA9 WBP1 CSRNP1 TSC22D1 HMGB3 PAG1 RALGDS PFKL ERRFI1 ARHGAP35 PTGES ZNF292 BACH1 CD82 NDUFAF4 PITPNC1 IFITM3 LARP6 TNIP1 CNFN CNOT7 ESF1 POLR3G NR2F6 PRKAA2 NR1D1 F11R TFPI CFH SEC24D SRPX ASDURF ENO2 ANKRD12 ALDOC AKAP13 IL6 RNASE4 NIP7 ETV1 HK2 SLC38A2 CREBRF FGF1 CBFA2T2 MAGOH HLA-B ARHGEF40 DBN1 RASSF4 P4HA1 IL1A STC1 TOMM22 PRDX5 KEAP1 THSD4 C4orf46 PTPRJ HAS2 GABARAPL1 CDK2AP2 SLC2A3 PLAAT3 PKMYT1 TELO2 UTP15 UBE2L6 SNRPC PCLAF CDKN1A CTSD ITGA5 NRG1 TRIM16 NUDT15 TIMM10 SMIM14 SMOX FN1 SLC67A1 PDP1 RRP1 DKK1 M6PR NOL6 PUS1 RBM28 TXNIP AMPD3 TMEM156 DKC1 SNRPD1 HMGCS1 UTP6 SELENOM TSC22D3 SKA3 SFXN4 BTG1 LDHA MAP1LC3B NOL11 TIMM8B RBBP8 GINS2 PSAP IRF2BPL PSMB9 PPFIA4 DDIT3 PAEP POLR1G DNAJB9 UNKL SLC29A1 ODC1 CTSS PGM1 PTGS2 POLD4 CD320 TMCC3 BHLHE41 RRP15 PLAT GNA15 GRWD1 CST1 GFPT1 CDKN1C TRPM2 CST4 RABAC1 CYBRD1 CDCA7L CHMP4B ECH1 MRPL15 MKNK2 DUSP6 DHRS1 CCND2 NOP58 IL32 HERPUD1 BAG2 RIOK3 KCNQ5 SPC25 ROBO1 PLEKHA2 BNIP3 NOP2 SF3B4 CCR1 LITAF TROAP SYCE1L SURF2 IFRD2 DYNC2I1 NLN LURAP1L CLSPN MBNL2 HSPD1 VLDLR CAMK1D KCNN4 SLC2A1 KMT2C PDSS1 KLF5 PDLIM4 HLA-E PNRC1 MYH15 SERPINB2 DRAM1 PTPN22 PUM3 FAM114A1 GTF2H2 FRMD6 UCN2 MICOS10 PAM HES1 UTP20 PSMC3IP MKNK1 RORA FADS2 TXNRD1 CXCL3 TM9SF4 ADM CREB3L2 NFIL3 C3orf18 PSME1 PDCD4 PUS7L MCM10 ZNRD2 UHRF1 ADGRG1 RUVBL1 BFSP1 NDRG1 GEM CTBS ABLIM3 GCLM NHSL3 KRCC1 HYPK LAMA5 ACTA1 TTBK2 SEC14L2 FHL1 MRTO4 NCLN PCGF1 PLOD1 CDC20 HEG1 LRMDA BNIP3L RRS1 WSB1 RABEPK SDHAF4 NOP16 PLIN2 HBP1 YPEL5 DIS3L ORAI3 GLRX2 UQCC5 MYCBP RABIF FAM162A CLEC2B FKBP5 CACNA2D4 ZFP36 TMEM101 ARHGEF26 AK4 SLC35E1 COL6A1 PXDN TNFSF15 SREBF1 EDIL3 TUBG2 SNCG MSMO1 TGFBR1 RNF187 BTN3A2 SHFL SLC7A5 GEMIN5 GOLGB1 ITGA2 PARP3 TIPIN GSN H2BC12 RRP12 ZP1 TIMP1 C3 TUBGCP2 CMTM3 NOC2L B2M TRIB3 MAK16 RAB35 NBR1 DCLK1 SORD WDR54 LRR1 LYSMD3 WDR12 PLD3 INSIG2 ITGAV ZC3H12A XBP1 CENPN VGLL4 EXOSC2 DCAF10 EBNA1BP2 MEIS3 HSPE1 ATM RNF13 SPOUT1 IER5L NFKBIA AKR1B1 VKORC1 UPP1 RRP8 GBP2 ZBTB38 SPRY1 GCSH POLR1A SNRPF ACSS2 POLR3K S100A3 FAM111B CXCL1 RAB11FIP5 ZSWIM6 TRIML2 SLC16A3 HDAC9 RNF24 COL6A2 TIMM8A PTPRE LZTS2 ADISSP ARL4C OPTN TPBG STARD7 GALNT5 MXRA7 CNOT8 NRGN LGALS3BP AHR MRPL3 SLC50A1 TNNI2 BOLA3 WIPI1 PGK1 ERO1B DENND2A EGR1 CEBPB E2F1 TPM2 GUF1 DNASE2 KIF18A IER3 POP5 CIP2A UNG ARLN CEBPD POLA1 NCBP1 ATF3 KLF4 SEL1L LYRM7 EGLN1 IGFBP6 DDX18 BOP1 GPR108 POP1 METRNL IDS MRPL4 TOMM40 SASH1 INSYN2B TUBA1A DNAJC9 TCEAL9 RPP40 MNS1 BCKDK PIK3IP1 CHAMP1 TNNT1 UBALD2 HLA-A MYBBP1A GGCT CDCP1 RAB31 TAPBP KDM4B POLR2F RRP9 IFIT1 CLUH RRAGA SELENOW FAM107B ECE1 POLR3H IGFBP7 TMC6 KYNU TAGLN TMEM138 ZCCHC24 MT1X IPO4 FLNC MARCKSL1 IFIT3 RCAN1 SYNC ANGPTL4 RGS9 CCNE2 IPMK MMP14 FNBP1 DHFR ARL6IP5 LDLR TMEM45A DDIT4 IL1RAP BLCAP MRPS25 ALYREF SLC17A5 IFITM1 KDM5B ZMIZ1 TCEA3 HIVEP2 WDR77 C1QBP SEC61G PTPRH CTDSP2 ISG20 TMEM62 HSP90AA1 ATP2B4 PC SOX4 LY96 DCAF5 CTSB VEGFB MCM5 MAP4K4 MAGED2 CYP1B1 MXI1 PMM2 KBTBD3 OSBP THBS1 ASNSD1 TMEM135 ICAM1 ST3GAL5 MPP4 TSPAN19 ITGA1 MRPS7 UBE2H WFDC3 B4GAT1 STARD4 SPATA20 IL1B FBP1 PPARG ID3 DPH7 PROS1 NOG SLC25A10 NPC2 NAMPT FAM20C GAR1 ATP5MC1 IFIT2 YPEL3 SERPINE1 NMRK1 ZBTB4 RANBP1 TONSL RLF EFNA1 IFI16 DYNLT3 PSMG1 JUND NOP56 SACK1D NDUFAF8 ADAM17 BYSL MXD4 BIRC3 CCNDBP1 NPC1 FABP5 HSP90B1 CCNG2 TFAM ADRB2 PNO1 RGCC LHPP CSTF3 TFB1M ABCA1 RBM19 RIGI ADAM8 OSMR LSM6 COQ2 DSCC1 PTRH2 ANKZF1 NOC3L H2AX PLOD2 P4HA2 RRAS HPCAL1 CSF3 CLN6 ZMYND19 PSME3 CARS2 CENPE DUSP1 NECTIN2 UMPS PPM1G GMNN APP NBN PTPMT1
Column: 13036_2026_719_MOESM7_ESM.xlsx-Lung_filtered-gene_id

Genes (469): GMNN ETV1 RABIF GRWD1 ARFGAP3 ABLIM3 INSYN2B NHSL3 NOL11 VAT1 TNIP1 TUBG2 ATM WDR77 CDC20 METRNL DSCC1 TOMM40 CST4 ZBTB4 UBE2H PLAT YPEL5 CARS2 HLA-C LDHA PHF1 RIGI UBALD2 PARP3 CARD19 DYNLT3 ACAP1 TNNT1 FN1 UMPS PAEP TRIB3 BFSP1 SCD SAA2 IER3 PTPRE LARP6 RASSF4 VEGFA NDRG1 KYNU DUSP6 P4HA1 RNF24 KCNN4 WIPI1 MRPL3 GEMIN5 STC1 PAM DEPP1 LITAF SRXN1 HK2 ADGRG1 CCNDBP1 PFKFB4 ADAM8 FKBP5 SREBF1 CLN6 LETM2 CDC25A NCLN MT-ND4L SNX9 TMEM132A WFDC3 MBNL2 ANGPTL4 TRIML2 SEL1L SERPINB6 PSME1 HBP1 THBS1 TRMT61A TFPI ANKZF1 PFKL ITGA1 POP5 DENND2A MAP1LC3B GGCT TRPM2 DCLK1 DKK1 RLF BTG1 SNRPD1 CSTF3 SYCE1L PSMB8 CCNE2 PTPN22 CDCA5 RGS9 OPTN MXD4 HSP90AA1 THSD4 CSF3 NCBP1 CTPS1 PSAP GNA15 HPCAL1 TMEM138 ZFP36 MT1X PITPNC1 E2F1 ALYREF PC NFIL3 LZTS2 ZCCHC24 KCNQ5 VGLL4 HERPUD1 MT-ATP8 RRP9 CEBPB KRTAP2-3 PDP1 PSMC3IP TMEM156 IFIT1 CTSS PCLAF MT-CO2 POLD4 RAB31 PSMG1 MARCKSL1 ERRFI1 CDCA7L PTGES BHLHE40 CCR1 TMC6 FRMD6 UTP20 CEBPD PGM1 ZBTB38 FAM111B PLAAT3 SLC2A1 FAM162A BHLHE41 LRR1 PRKAA2 SLC67A1 NAV1 IRF2BPL KLF4 TNFSF15 RABAC1 BTN3A2 PDIA4 LDLR NOL6 SMIM14 MT-CO1 HSPA5 CNOT8 GSN NME1 UCN2 DYNC2I1 RABEPK RRAGA TMCC3 NMRK1 BNIP3 TUBA1A POLR1A RANBP1 TMEM45A PDCD4 CHAMP1 HLA-E INSIG2 CXCL3 ZC3H12A UBE2L6 TXNRD1 SLC35E1 SERPINB1 DDX18 OSMR NOC3L LAMA5 HMGCS1 ZMIZ1 SOD2 MT-ND3 VLDLR IER5L SLC50A1 CXCL1 IL1RAP CYP1B1 CA9 SLC25A36 MPP4 GBE1 CD82 CSF2 FBXO32 FABP5 AK4 ITGA2 LTB YPEL3 LANCL2 JUND SNCG SERPINE1 SLC16A3 PTK6 GBP2 TUBGCP2 IFRD2 HES1 PGAM5 ARMC6 BOP1 RBM19 HSP90B1 PNRC1 FLNC IFIT2 LSM6 LOX CXCL2 NFKBIA ABCA7 PMM2 NLN MAT2A MT-CYB STARD7 SLC2A3 AKR1B1 CDKN1A MOB3A MYO18A BRMS1 SOX4 POLR1G UNG NPC2 UPP1 BCKDK ST3GAL5 TMEM158 ALDOC NDUFAF4 CCNG2 NOG CREB3L2 NBR1 ECE1 POLR1E ODC1 PLOD2 SQOR HLA-B TIPIN ZNF292 COL13A1 SDHAF4 WDR54 DKC1 SLC38A2 SEMA4B BNIP3L SPAG4 ARG2 IL32 DDIT3 ARHGEF26 FAM168A TSC22D3 MXI1 DBN1 PLEKHA2 ARLN CREBRF RGCC LYRM7 CLUH PROS1 TIMM8A ITGAV DNAJC9 ACSS2 FHL1 VKORC1 CHD2 ARL4C ZP1 P4HA2 B2M NQO1 PSMB9 ABCA1 TIMP1 COXFA4L3 NOP56 DNASE2 CTBS VEGFB LYPD1 MAGED2 MYADM GABARAPL1 RRP15 EPOR CNFN MIA ZNF395 MSMO1 CENPN XBP1 ADAM17 MT-ND4 GLRX2 CACNA2D4 SEC24D SAA1 MT-ND5 BAG2 DIS3L LPIN1 IGFBP6 NOP58 BIRC3 IL1A INO80C ITGA5 RNASE4 RPP40 SLC37A2 EDIL3 GCLM RBM28 EMG1 HSPE1 ARL6IP5 H2AX IBTK RNF187 GFPT1 GINS2 ORAI3 IPO4 RAB35 DHRS1 POFUT4 MKNK2 NIP7 IL1B POLR1C SPATA20 NOC2L RRP12 HSPD1 MRPL4 IFIT3 MT-ATP6 PMEPA1 F11R EGLN1 SPRY1 POLR3K NARF CTSB TIMP3 MXRA7 SLC17A5 NOP16 INSIG1 AHR MRTO4 CDCP1 H2BC12 SKA3 PGK1 CXCL8 UHRF1 BRIX1 MEF2A NAMPT ASS1 S100A4 MAP3K7CL FADS2 PUS1 TSC22D1 ANKRD37 GPR108 HYPK NECTIN2 CDKN1C ECH1 C3 KDM4B HLA-A TAPBP SURF2 ISG20 LGALS3 ENO2 SAT1 SELENOW IPMK CLSPN WBP1 STARD4 ERO1A JUNB CAT ICAM1 DNAJB9 PKMYT1 SLC25A10 RAB11FIP5 MAPT RRAS RB1CC1 PDLIM4 MYH15 TAGLN PLIN2 TPBG TCEA3 DDIT4 CYBRD1 FGF1 PAK1IP1 PNO1 ZNF358 TGFBR1 AMPD3 ADISSP S100A3 FAM114A1 TAF9B RRM2 MAGOH FKBP8 PTGS2 LY96 COL6A1 SLC27A1 CDCA7 MYBBP1A NRG1
Column: 13036_2026_719_MOESM7_ESM.xlsx-Shared_and_unique_genes-518_common_elements_in_liver_and_Lung

Genes (121): ANKRD1 LOXL2 SRSF7 ZBTB25 WWTR1 PCYOX1 NUDCD1 PIGA PPIF MCM3 RPS26 PGPEP1 PLPP1 PLEC EIF3B YRDC DTL TNC TAP1 RPP25 PITRM1 SLC5A6 PAQR5 CDT1 COL7A1 HSD17B7 RHBDF2 POLE2 MVP CTU2 TFRC PITHD1 SRSF2 SLC7A2 GM2A FXN RCC1 FANK1 AFF1 MANF ABCE1 NFKB2 RUNDC1 FBXO16 S100A2 MBP ATAD2 NRBF2 ING4 KDM7A ZNF146 ARHGAP26 SKAP2 PPIL1 ANG DDX27 AEN HDDC2 MT2A PHF10 TMEM44 TMEM53 DDX21 STK32C IL4R ZNF197 GOLGA7B SBF2 CDA GEMIN4 IRAK2 ARL2BP ATXN1 WBP2 TEAD4 IRF2 OOEP PLXND1 PRXL2A RELB NES SMYD5 FRMD4B AKAP12 STXBP2 DOCK7 TULP3 GFPT2 MAST4 CD58 PES1 SMG5 EBI3 CA12 DPH2 SGTA NOL10 LTBP1 BRF1 EDEM1 DOHH TCHP GPATCH4 RFC3 NEIL3 SPSB3 TGS1 PPRC1 EFHD2 FLT3LG ZNF614 POU2F2 MNT TNFAIP2 PABPC4 PHF21A RCBTB1 SMAD3 CCDC80 PNPLA8 UCHL5
Column: 13036_2026_719_MOESM7_ESM.xlsx-Shared_and_unique_genes-134_elements_included_exclusively_in_liver

Genes (239): SYNC KBTBD3 KLF5 KDM5B MCM5 NDUFAF8 NBN HMGB3 PTPRH WSB1 POLR2F ASNSD1 AKAP13 TIMM10 GMPPA CSRNP1 PLD3 HIBADH LRMDA OCEL1 LRRC49 GEM NRGN SASH1 CD320 TXNIP PTPRJ PPFIA4 CAMK1D MRPS25 RNF13 MYLK TMEM101 MYCBP NUMB ASDURF CTDSP2 SNRPF IFITM1 SERPINB2 CMTM3 TIMM8B LYSMD3 SLC7A5 TM9SF4 CNTNAP1 CCND2 KIF18A COQ2 RIOK3 CST1 BEST3 RALGDS BOLA3 APP MCM10 GOLGB1 MRPS7 ERO1B RRP8 ATP5MC1 IFI16 TNNC2 B4GAT1 SPC25 PUM3 CBFA2T2 A1BG RUVBL1 IFITM3 KRCC1 SLC29A1 SFXN4 MMP14 CDK2AP2 DPH7 GCSH MICOS10 C4orf46 SACK1D EBNA1BP2 LURAP1L CHORDC1 SELENOM ATP2B4 DCAF5 AFDN CLEC2B TFAM CIP2A DCAF10 BACH1 YEATS2 SPRYD4 EGR1 CTSD HIVEP2 TCEAL9 UTP6 PAG1 FARSB TTBK2 UQCC5 ETFDH LTBP3 EPAS1 PPM1G PPARG HOMER1 SMOX HDAC9 SHFL BLCAP GUF1 GAR1 EXOSC2 MAK16 TELO2 SF3B4 MT-CO3 ROBO1 IDS TSPAN19 PDK1 NUDT15 RORA TRIM16 ESF1 UTP4 CFH RNF5 DRAM1 BYSL TPM2 ZSWIM6 NCF2 MRPL46 GTF2H2 CDC42BPA NOPCHAP1 MEIS3 DHFR WDR12 MAP4K4 HAS2 ARHGEF40 PTPMT1 MYH4 SORD PDIA5 TOX2 IGFBP7 POLA1 TBC1D8 FAM20C TNNI2 NPC1 RCAN1 RIMS2 POLR3G OSBP AIMP2 KDM3A COL6A2 TMEM135 PXDN FBP1 PDSS1 GLIS2 CHMP4B SEC14L2 BRI3BP M6PR PSME3 RRS1 HEATR1 ACTA1 MKNK1 RBBP8 UTP15 SYNRG PRDX5 SRPX MNS1 BCL6 PTRH2 UNKL NR2F6 LHPP CDC26 HEG1 ZNRD2 CCDC28B TROAP CNOT7 MRPL27 GALNT5 ATF3 ID3 ADRB2 ANKRD12 TONSL H1-2 KMT2C MRPL15 KEAP1 ZMYND19 SNRPC PCGF1 C1QBP CENPE UPRT POLR3H PLOD1 TOMM22 EFNA1 POP1 STX1A DUSP1 NR1D1 GNPNAT1 NOP2 TMEM62 HDAC5 RRP1 CENPM C3orf18 LGALS3BP FNBP1 SPOUT1 ADM TFB1M PIK3IP1 FAM107B HMGN2 ARHGAP35 PUS7L IL6 SEC61G
Column: 13036_2026_719_MOESM7_ESM.xlsx-Shared_and_unique_genes-268_elements_included_exclusively_in_Lung

Paper: PMC13632008
